Paper: PMC9684578
Gene lists read by software from the paper's tables and supplementary files (Rummagene). Names were converted to human gene symbols, whatever the organism studied; row order is not kept.

Column: 41598_2022_23288_MOESM1_ESM.xlsx-Table_S1-Supplemental_Table_S1_List_of_investigated_proteins; 41598_2022_23288_MOESM1_ESM.xlsx-Table_S2-Supplemental_Table_S2_Linear_regression_results; 41598_2022_23288_MOESM1_ESM.xlsx-Table_S3-Supplemental_Table_S3_Sensitivity_analysis_Linear_regression_results; 41598_2022_23288_MOESM1_ESM.xlsx-Table_S4-Supplemental_Table_S4_Stratified_analysis_Linear_regression_results; 41598_2022_23288_MOESM1_ESM.xlsx-Table_S5-Supplemental_Table_S5_Logistic_regression_results; and 4 more
Caption: ID, encoding gene, and tissue with highest expression (GTEx), are listed in Supplemental Table **S1**  Supplementary Information
Genes (74): SCARB2, ASAH2, PLXNB1, CLEC1B, CTSS, JAM2, TNFRSF12A, CDH6, FRZB, VWC2, NBL1, ACVRL1, PVR, CPA2, NCAN, LAYN, LXN, NAAA, CSF2RA, MANF, BCAN, SPOCK1, PRTG, TMPRSS5, SCARA5, HAGH, CD38, CPM, PDGFRA, EFNA4, CTSC, NRP2, ROBO2, KYNU, TNFRSF21, UNC5C, CNTN5, PLXNB3, SIGLEC1, CLEC10A, RGMB, NTRK2, SCARF2, MSR1, EPHB6, MATN3, CADM3, CD200R1, GDNF, SMPD1, RSPO1, CRTAM, GZMA, NTRK3, MDGA1, EZR, LAIR2, DDR1, TNR, NGF, TUBGCP5, EDA2R, RGMA, LAT, DRAXIN, CD300LF, GFRA3, WFIKKN1, FLRT2, CDH3, SMOC2, CD200, CD300C, NMNAT1

Column: 41598_2022_23288_MOESM1_ESM.xlsx-Table_S1-Unnamed_3
Caption: ID, encoding gene, and tissue with highest expression (GTEx), are listed in Supplemental Table **S1**  Supplementary Information
Genes (90): SCARA5, DDR1, CSF2RA, SIGLEC1, MSTN, TNFRSF21, NBL1, SMOC2, THY1, CLEC10A, NCAN, CD200, NTRK3, DRAXIN, GFRA1, SPOCK1, GZMA, PLXNB3, ADAM22, FRZB, LAT, ROBO2, ACVRL1, CDH6, LAIR2, GFRA3, TNR, NGF, NRCAM, CD200R1, KYNU, CTSC, CSF3, CPA2, EZR, RGMB, NRP2, RSPO1, BCAN, NMNAT1, NAAA, SMPD1, CTSS, MDGA1, IL5RA, CD38, CD300C, ADAM23, PLXNB1, MSR1, CNTN5, MME, GPC5, MATN3, UNC5C, ULBP2, RGMA, MANF, LXN, BMP4, DKK4, EDA2R, PRTG, NTRK2, PDGFRA, LAYN, ASAH2, CPM, WFIKKN1, JAM2, SCARB2, CD300LF, CRTAM, TMPRSS5, EPHB6, TNFRSF12A, LRPAP1, HAGH, CLEC1B, SIGLEC9, FLRT2, CADM3, PVR, SCARF2, LGALS8, VWC2, EFNA4, FCRL2, GDNF, CDH3

Column: 41598_2022_Article_23288.nxml--Protein
Caption: to infections, and more speculatively also to very early neurorestorative processes. For instance, interacting OX-**2**  Candidate acute and 3-month protein markers statistically significantly associated to neurological outcome in the present study, for which experimental ischemic stroke models provide evidence or suggestion of a causal influence on functional outcomeAnimal modelKnockoutProteins inversely associated to the NIH Stroke ScaleNTRK2Treatment with Neurotrophin-3 (ligand): improved sensorimotor recovery38,39NTRK3DDR1PDGF-R-alphaRGMABCANNCANCD38GDF-8CD200R1Protein positively associated to the NIH stroke scaleNMNAT1
Genes (10): NTRK3, NCAN, CD38, NMNAT1, PDGFRA, BCAN, NTRK2, RGMA, DDR1, CD200R1
